Source: Rummagene, which extracts columns of genes from supplementary tables. Genes are given as human symbols even where the study used another organism, and not in the table's order.

Genes (16): ADAM10 REST IL1A IL6 BACE1 GSK3A PSEN1 GSK3B ADAM17 PSEN2 MME APP CDK5 IL1B MAPT MAPK13
Column: fcae082.nxml-Table_1-Gene

Paper: PMC10988646
